Paper: PMC12214497 (part 1 of 2)
Gene lists read by software from the paper's tables and supplementary files (Rummagene). Names were converted to human gene symbols, whatever the organism studied; row order is not kept.

Column: 41598_2025_6602_MOESM3_ESM.xlsx-Trends_bulk_RNAseq-Unnamed_1
Genes (429): TNFRSF10D, NPC2, ISL1, COL4A5, EPAS1, SLC39A8, GRHL2, PCDH19, TLX1, ERV3-1, SHISA2, PFKFB4, AIFM3, SLC16A6, FMR1, ARHGEF38, HSPG2, PBK, HMX3, EGFLAM, PRSS23, ABCG2, ANK1, LMX1B, FSHR, GBE1, ACVR2A, SLC43A2, CPLX4, NUAK1, ZNF395, FAS, ZNF664, GPCPD1, AFAP1L2, SLC2A13, NPR3, FRMD6, NOG, DSC2, FAM110B, TMEM38B, LPCAT2, TMPRSS13, IP6K3, PAPPA2, LTBP1, IRX5, FAT3, OLFML1, RSPO3, ZNF124, PEAR1, LRRN4, GABRG3, RBM20, PDGFB, DLK1, TPBG, COL4A6, GPR157, KCNMA1, DERA, LRP12, SLC2A12, SPA17, TBX15, NKX2-5, BMF, ATP2B3, C8orf58, CAP2, FOXJ1, ISYNA1, LRFN5, NRG1, ERO1A, GNAI1, HTR2C, HILPDA, TFAP2A, ADCY10, WNT8B, KCNQ5, CTDSPL, HS6ST2, KCNJ12, SLC1A1, HP1BP3, SLC9A7, LRRC32, GATA5, MCHR1, PLXDC2, TULP4, SPX, ID2, CCR1, HAS2, KCNK10, MMP11, DLX3, PARM1, MACROH2A1, SLC12A4, LNX1, WFDC2, ANXA3, PKP2, NFIL3, CFTR, BCL2, FAM13A, NID1, SP5, INAFM2, BCAM, CIMAP3, CCN4, CDV3, SMYD2, CCNG2, HSD17B11, SNAI2, GAB2, KRT18, KANK4, PCSK5, UTRN, MBNL3, EDA2R, PDE4D, ADGRL3, CREG1, SPOPL, CDH5, ELMOD1, IRX1, PDK1, KDM3A, PTPRF, NAALAD2, ZNF521, PGF, HNMT, DUSP4, NTF4, SLITRK6, KLF3, CFAP91, ARID3C, ANKRD2, PRDM6, BNC1, FNIP1, DAB2, IER3, TEAD3, SCHIP1, PPP1R13L, TIAM1, MTUS2, GLIPR1, CDC42BPG, COL11A1, NUAK2, TMEM74, FAM89A, PRTG, MCOLN3, PLOD2, AFAP1, TNC, ARSG, ALOX15, TNFRSF10B, PRR9, GALR1, TMSB15A, FIGN, GREB1L, TFRC, RNPC3, LGR5, TNFSF15, CROT, SULF2, HDC, COL5A2, C5, NPHP1, DNAI3, SMAD6, EYA1, GHR, P2RY6, ETV5, PARVA, RIN1, FREM2, MXRA5, LAMA1, SPARCL1, IL17RD, NPNT, PTN, KCNH1, RIMBP2, ARHGAP10, JCAD, MYLK3, CCBE1, BLACAT1, POSTN, TRPM8, ISM2, HPSE2, NTRK2, CDH2, NTF3, SESN1, IRX3, ST3GAL1, WNT5A, HMGA2, AMOTL1, SPAG6, PDLIM2, MMP2, GLB1, MYO7A, DOCK7, TLE4, EMX1, MYO3B, DZIP1, SST, RSPO1, ARSI, HS2ST1, INPP5D, CYP26C1, TGM1, CEMIP, ILK, SYNE3, POLH, LRP2, ARHGAP15, VPS36, TSPAN18, HEPH, LGALS16, TRIM17, SLC7A14, ZNF385A, PRDM1, CNNM1, DMD, NPY2R, TMEM191B, SLC1A3, KRT8, SPICE1, HAPLN1, SEMA5A, GATA6, CAMK1G, WASF3, POGLUT3, EXT1, CXCR4, GALP, CASQ2, IGDCC3, MOB3B, DUSP9, CDH8, KDM4B, FRMPD2, AHNAK, AHDC1, SVEP1, ARGLU1, NEK6, ACP3, BDKRB2, STON2, SPON1, INSIG2, ITPR1, ODC1, TGFBR1, ATP6V0A4, IGFN1, SEMA6D, ATP2B1, SGPP2, PMP22, FGF3, MYH6, KCTD12, NOS2, DLC1, TMEM123, CCND2, SFRP4, MED12L, MACROH2A2, SLC46A1, SACK1B, SFRP2, CDH13, SLC5A3, NUP62CL, MDK, FGF10, ARHGAP6, PPM1L, ARL5B, EDN3, BMP4, LYPD6B, ANKMY2, DOCK9, MANBA, OLAH, KIF19, ATP7B, TBX3, SP8, PLSCR5, PSTPIP2, LAMC1, TANC2, APLN, BMP7, CEP85L, CDH10, NRP1, SYDE2, LOXL2, ASAP1, CDH11, HAND1, KIAA1217, AHCYL2, GREB1, HDIP1, LAMB1, SLC2A3, SESN3, DKK2, MAP3K1, RBBP8NL, DNAAF11, AJAP1, LRATD2, LY6E, CDK14, FEZ2, FSTL1, MDFI, UBASH3B, CYP19A1, ENO3, ARHGAP5, PIEZO2, LHFPL6, ALX1, BEGAIN, MYL7, MID1, PCDH15, SYNE2, PGM2, NID2, TBX5, ERRFI1, PDZD7, ALX4, SPSB4, GPC5, RD3, TRIM5, HSDL2, ARL4C, MMP9, TMEM88, ARRDC3, CAPN6, AMOTL2, AK4, SLC35D2, GSTO1, HS6ST3, EFNA1, GDF6, CSF1, ATP6V0D2, PTPRJ, TCEAL9, TBC1D1, TRIM55, BMPER, EPS8L2, TULP1, ZKSCAN8, IGFBP2, COL19A1, MIMS2, CYFIP1, IRS4, FZD6, PALS1, IGFBP3, SLC19A3, MYCT1, POFUT4, PIDD1, RBMS3, POPDC2, CEPT1, FBXL14, ARLN, ZNF558, TWIST1, NEDD9, CHMP3

Column: 41598_2025_6602_MOESM3_ESM.xlsx-Trends_bulk_RNAseq-Unnamed_6
Genes (1108): TMF1, TMCC3, GRIP2, DLL1, IGIP, WNT10B, FOXP4, FHIP2B, LAMB2, ZNF343, FLRT1, TMEM101, GLI3, SMIM14, ELF5, MST1, CFAP221, SCART1, TRIM29, SGIP1, MYOM1, SYT7, MDFIC, ANKRD65, P2RX6, CAMK2N1, EPM2AIP1, CLEC18C, STK3, SSBP2, NDRG1, FBRS, FAM222A, LIX1L, TGFB3, SRGAP3, PRSS35, RALYL, NGEF, PLCD1, SCARB2, SERINC1, CCSAP, NPPB, CARD14, CEP41, ALDH5A1, TTC3, CRYBA1, CSAD, SLC35A1, ZNF654, SMIM17, EBF4, SEMA4F, RIN2, SOSTDC1, IGFBP5, CARD8, CLDN2, ZNF706, CNOT6L, SOX3, RAB11FIP5, LUM, CATSPERG, DDHD2, IL11RA, SEMA3C, EFNB2, PCBP4, IDH2, PKNOX2, DIO3, DUSP26, WDTC1, TMEM144, SCRG1, CADM1, TPPP3, MATCAP2, FZD1, SCAPER, LPIN3, HINT3, ABCA2, BAALC, DNAJB9, TCEAL7, BCL2L2, ADGRB3, GAS1, CFAP54, TSC22D2, RILPL1, ZNF385C, RFX3, ZSCAN18, VPS54, ESRRG, SPHK1, CRX, TRIM16, CSRNP3, DENND4C, ANAPC13, ARSH, FAM131C, CHD3, INHA, MAML3, THBS3, MORN4, TMPRSS5, DMRTA1, PTPRM, MBD5, DNAH6, FILIP1, CLEC19A, ZNF333, ANKRD36B, VPS37D, SDK2, GUCA1B, PRKCE, FBXL20, UFM1, SOX9, B4GAT1, TRAPPC5, OXR1, TKTL1, EBF2, KCNJ13, GADD45B, TRAF3IP2, MBNL2, YPEL1, OR51I1, RAPGEF3, CCDC33, AQP4, FAM229A, SRGAP2C, FBN2, GRK5, BTN2A2, SMAD3, KLF9, PXK, CYP26B1, SMIM1, TTLL3, COL22A1, ABHD14A, DBP, FOXO3, CACNA2D4, NR2E1, POTEF, ALG9, ANKRD1, SIRT2, MGAM, OVGP1, EML2, SDK1, TSHZ2, SLC44A5, FOXK1, CCDC146, JMJD7-PLA2G4B, CNTN4, FOXG1, CUEDC1, CDK5RAP3, HEY1, RBM5, LOX, GABRB2, MMRN1, OTUD1, CYP39A1, TMEM167B, KLHDC10, MXRA7, SPACA9, ABHD2, DYNC2LI1, MAP3K8, THRA, AMPH, LPIN2, NCR3LG1, CCDC74A, CTNNA2, PALLD, NFATC2, REV3L, FABP7, AKTIP, DENND6B, PLPP4, SULF1, SAXO4, RBM24, MMD, ZDHHC11B, DBX2, SLIT2, EFHD1, CDH20, MXD1, NR2F1, SIX1, DTX4, DOCK8, MACIR, PIBF1, DYRK4, NDP, LRRC4B, BHLHE41, NEK7, TMEM100, USP30, SERPINF1, SEPTIN6, NEXMIF, PPP1R3E, GPRASP1, EGLN1, CTNND2, ELFN2, CRELD1, FBN1, TRIQK, TTC32, RASGRP1, SETD7, ERP27, TMEM225B, MERTK, TTLL9, SMARCD3, IL36RN, DLX5, CHRD, RUSC2, MAOA, GSN, DSP, KLHDC8B, HYDIN, AMFR, DIPK1C, SLITRK5, BMI1, TFAP2B, ADGRG1, PHLDB3, TMEM266, KAT6A, ASXL3, CTSK, MAPK10, EFEMP1, HMBOX1, DUSP10, TCEA3, HES5, ATP11B, PPARGC1A, ENPP2, CACNG6, YPEL2, CD37, SCD5, LRRK2, KHNYN, SORCS1, SCOC, TMEM65, ZNF433, OSBPL7, CCDC126, P4HTM, SLC40A1, ZSCAN9, TTC23L, HEMK1, OR51M1, STAP2, EFNA5, RNF43, CPNE3, PRR5L, WHRN, RHOBTB3, METRNL, MBOAT2, ZDHHC1, VAX1, FOXN4, HSPA6, ATP13A4, SLC6A15, SOX5, F2R, PCDHGB6, SLN, SPEF2, REM2, PDGFRB, GABRA2, ACSF2, MINDY1, WNT4, CREBRF, ZBBX, SPATA7, BCL6, WLS, MAF, PNOC, FAM8A1, BCL7A, RNF223, ELFN1, FBLN7, GPR162, HES7, FHIP2A, TBC1D9, AZIN2, ALG10B, SNAPC3, SCRN2, ACADVL, KIFAP3, SFXN3, MSI1, SNX14, HERC3, ST6GALNAC2, C20orf203, KLRD1, ARL10, SOX6, PCDHGC3, DPY19L1, LCORL, TSPAN3, NECAB2, RNF19A, LRRC27, LAMP5, NBPF15, F5, CCDC183, BTN3A3, MPPED1, ERCC5, ST8SIA1, FANK1, CFAP43, ASIC3, NOL4, IAH1, CAMK2D, C1orf105, FKBP9, TBC1D10C, NOL3, MORC4, CCDC92, HIVEP2, SMTNL2, DENND2A, RIMS1, CNTN6, GRIA3, NPHP3, PCGF5, PAK5, EQTN, JOSD2, NLGN1, DRP2, EPHA2, BPNT2, LRP4, POLK, RFTN2, NRCAM, CPXM1, DCT, BDH2, TP53TG5, N4BP2L1, TYK2, PCED1A, PERP, DUOX2, KDM6B, POMC, EFEMP2, ZDHHC17, RB1, ADAMTS9, PAX8, ZNF692, COLGALT2, NBPF10, DACT3, MAN2C1, MTURN, ABCC6, CHN2, PRKAG2, NEGR1, PRSS53, MAN2A2, TSPOAP1, TIFA, ZNF467, MACROD2, WBP1, RBL2, LGALS9, KLHL27, C5orf24, TTLL1, TBC1D19, TTC21A, PIGH, ATOSA, CDH23, PCDH17, FAM110A, PIK3IP1, STARD4, ACTA2, XRN1, MYOF, IRF2BP2, SCUBE1, BBS5, RRAGB, EMX2, SH3RF2, DCP1A, SAMD11, PIGZ, RNF180, THAP2, FBXO8, DNHD1, PCP4, PRICKLE4, ZBTB16, HCFC2, TCHP, AGO4, EOLA1, RELA, PAX3, SFMBT2, DGCR6, RARB, WDR86, SLC6A16, KIF26B, KLHL8, RHOU, ZFHX3, ZFHX4, PRKN, ARHGEF17, MLLT3, TBC1D26, ACSS2, GSDMB, MYH7, TCEAL1, SYCE1L, ASIC1, PROS1, FAM219A, TCTN2, DIP2A, RNASE6, KHDRBS2, GPR173, CCPG1, PPP2R5B, CLEC18A, PHC2, ILDR2, VEGFC, SCMH1, RSBN1, MAB21L2, LONP2, YOD1, RXRB, ACTR1B, RAD9A, CNR1, ULK2, SCUBE3, ZNF516, TTC28, DDAH2, WDR17, TBL2, NDNF, FRRS1L, DNAJC27, VAMP4, MARCHF6, MEIS1, VAMP2, FITM2, FAM227A, OSCP1, LRP1B, CBFA2T2, GLRB, LAMA3, TRAM1L1, STMN4, FOXL1, CGA, PAQR9, FPGT-TNNI3K, ZCCHC18, SUSD4, FGF13, PALM, NOTCH1, PROM2, CCDC167, JHY, SLC41A3, BNIP3L, SEC24B, SIMC1, LRRC1, TMEM255A, SLC35F1, PAX2, EPB41L4A, MAPK15, KIAA1755, LIX1, SLC35F5, DIO2, CD164, RAB14, KIAA1328, DMRT3, EPHA6, FLRT3, CDK19, SLC16A14, H6PD, ZSWIM6, BOC, TEKT2, IFNK, RBMS2, CDK20, HID1, TLL1, PLAGL1, KCNA4, PROX1, ARK2C, GDPD1, C9orf153, SOX11, RHPN1, DNAJB2, PARP16, UBA7, DRC3, AP1S1, RSPH3, PURG, RTN4RL1, USP3, PPFIBP1, NUDT18, TMPRSS4, LRRIQ1, PCDHB11, NBPF9, LVRN, MAP3K13, CEP290, PLCH2, FYTTD1, BAHCC1, CALCOCO1, ARFGAP3, MORN3, EMID1, DLX6, TRMT9B, MAML2, AMIGO2, LMOD1, LSAMP, KRT19, ATRNL1, GPSM2, SLC25A27, ZNF438, ELOVL2, NEIL1, PLOD1, ZNF624, SGCE, PPM1A, BCO2, NHLRC3, IFT140, LMBRD1, ATP8B1, GPA33, DUSP3, ST6GALNAC5, NCALD, MROH8, APOLD1, WIPF1, PHC3, CGB7, ALDH1A1, RAB25, MARCHF5, SHOC1, FCSK, HDAC11, TMED7, VSIR, CNTN5, ATXN1, TTC33, CLEC18B, BHLHE40, CREB5, FAM156A, HHAT, ATOSB, TMEM106B, LMO2, CADM3, F2RL2, EYA2, DNAJC1, CYP1A1, SCML1, CTSE, SEC31B, ZNF514, ARMCX3, METRN, LEPR, GFRA1, FRMD4B, APOOL, LGI1, PJA2, STX5, KLHDC8A, FUT9, KMT2E, SH3BGRL, ZNF248, TPD52L1, CATIP, CRB2, DCAF10, CPE, TNRC18, RFX2, ADAMTS18, COL2A1, ASAP2, LCA5, GUCY1B1, JAG2, MYO15A, LMO3, YIPF4, UBQLN3, CCDC30, DNAH1, SLC10A7, ARHGAP29, LMO1, PLA2G12A, POLR3GL, KDM1B, SMIM11, NBAS, TTC14, ZNF148, PRRT2, CEP97, FGF14, DCTN3, SMOC1, CCDC191, HSF4, EFCAB7, NBPF8, SRCIN1, SKIDA1, STN1, RHBDD2, HOXA1, SLC29A4, NOXA1, RHBDF1, WDR13, PDGFC, LINGO3, KLHL22, WNT5B, CFAP100, KCTD16, SLC25A37, BORCS7, HMGCLL1, DENND3, EYA4, EPS8, ABCB4, CLSTN3, SELL, LPIN1, SIDT1, ARMC3, IER5L, AMY2B, LPCAT4, TMEM170B, NBPF14, EVL, KIFC3, MEIS3, DIRAS2, DPYD, FCHSD2, MSLN, MIDEAS, CES4A, SIL1, NEDD4, LSM11, KCNJ4, KIF27, SLC30A4, RASA4B, SIPA1L2, FAM174A, APLP1, TAPT1, SMAD9, VIT, DNALI1, CCDC7, KCNAB3, TXNRD3, CNTFR, HMCN1, CDKN2D, GOLGA8B, MEIS2, DORIP1, TCAF2, PITPNM2, CLVS1, ITPKB, TGFBR3, STARD10, GSTM3, STON1, CYSLTR2, ZNF83, MUC15, TMEM178A, ANKRA2, FXYD2, MN1, GALT, PRPSAP1, FAM13C, LFNG, MAP6, ANTXR2, LMBRD2, SAMTOR, GPC6, OTX1, PGM5, KLHL31, ODF2, SMAP2, CAT, GABRB1, RIPK4, TET2, EPHB3, SPAG16, WHAMM, APBA1, ZNF862, CCDC28B, PYROXD2, HIPK2, ASXL1, PIP5K1B, DCAF5, HDAC6, PRDM16, C16orf82, ZFPM2, SGCZ, FOXC1, RAX, CRYL1, CD99L2, SLC9A3, PHF10, GNPDA2, DNAI4, SVIP, NBPF26, ANGPTL4, TLCD4, BTG1, DPY19L4, PKIA, RUSF1, CHD9, SSBP4, CBX8, PLAG1, TTC29, KLHL28, KCNH3, ACADS, RARA, LRRC43, TP63, PAX6, LNPK, SERTAD2, ENTPD4, PDCD4, CD47, HIPK3, PPP3CC, RAI1, SYTL1, CACNB4, LEMD1, TCTN1, TMEM263, SOX1, CLIP4, RNF149, LMAN1, SYT17, WSB1, CXXC4, ME3, SH3BP5, RGS12, TMTC2, EVC, GKAP1, MVP, MID2, MSX2, ZBTB10, CHST3, SFTPA2, DOK6, DPY19L2, TMEM68, FBXL2, PAN2, STRA6, KPNA5, FAM107A, ERN1, GADD45A, TMC4, IKZF2, TUT4, ASPDH, STX1A, C6orf118, FAXDC2, GPM6A, NELL2, PLA2G4A, PTPRH, ZEB2, NIPSNAP2, MCEE, SLC8A1, XDH, ZNF704, CUL9, EXD3, PWWP3B, FBXL17, MATCAP1, NAA38, DCST2, ING4, PCDHAC1, EFNB1, CCDC60, ERBB4, FUT3, ZBTB18, SEMA3D, SPNS2, CCDC57, CASD1, ERMP1, NAV3, SEPTIN8, RASA4, RDH13, KALRN, SUN2, EPHA4, COMMD3, AMIGO1, METTL24, SDCBP, ANG, VPS13C, HABP4, TSPAN19, NOX4, PLPP5, STYK1, FBXL8, FKBP7, MXD3, TUSC3, GALNT11, ZBTB5, DTNA, FSD1L, APBB3, MFNG, TERF2IP, RNF150, ZFP36L1, RICTOR, CRYZL1, MOB1B, KIDINS220, CEP57L1, LCAT, DRD1, GPSM1, N4BP2L2, CDADC1, NR2F2, PEX2, NFAT5, P4HA2, DCHS2, CFAP70, LRCH2, PER2, AKT3, OR51B2, SIX6, NIM1K, GAS2L3, FOSL2, PLCXD3, PRSS33, ZBTB8B, ATOH8, MTERF2, NELL1, OPTN, NF1, PLCXD2, HECA, COLQ, EPHX2, ADAMTS6, VSTM2L, GSTM2, NFATC4, UGCG, PPM1K, SMPDL3A, LMBR1L, CRABP2, LRRC49, SLCO2A1, UFL1, TMEM106C, LEF1, SPOCK2, IFIT1, MAFF, GAS7, ZEB1, AHR, PARD3B, FOXP1, TMED4, CYP2E1, IL1RAPL1, RUFY3, CCDC148, MARCHF9, GOLGA2, PLEKHG1, FAM53B, PRKCH, GRAMD1C, CUL7, GIPR, GPR37, PPIL6, VGLL4, MAPK11, NRN1, BBS2, ARMH1, NDST4, ABCA4, VMAC, CCDC3, ITM2B, AHI1, VWA3A, TENM2, KLHL24, PDE10A, LHX2, MGARP, ESM1, ZFP37, CDC42EP5, PLEKHA2, CACNB3, SIX3, BACE1, CAPS2, SORCS2, KAZALD1, GOLGA8A, ST3GAL6, MAP2, GALC, HSF2, TBC1D12, CCDC50, TMEM231, PRSS22, SYBU, ELMOD3, SMARCE1, SATB1, DACH1, FAM229B, FZD3, SENP7, SYNGR1, KCNH7, SIAH2, ZNF536, VGLL1, DRAM2, LPAR1, IDUA, DNAJC4, RGS9BP, ZNF91, ZNF503, EPX, ANKRD6, ASGR1, MITF, PRELP, RALGDS, HMGCS2, LIM2, SH3BGRL2

Column: 41598_2025_6602_MOESM3_ESM.xlsx-Trends_bulk_RNAseq-Unnamed_11
Genes (1014): SLIT3, AKR1B15, CRISP3, SETDB2, PCSK2, SUCO, MCTP2, AMOT, TGFBI, VTCN1, GSTK1, TSPAN1, NDST3, KRT23, PLA2G4F, IL1R1, PEX11B, SYNJ1, CCDC80, IER3IP1, ADAMTSL4, CLDN16, ARHGAP40, TSPAN11, CD82, LHX9, ACYP2, B4GALT1, HGSNAT, TECPR1, ZNF703, ZNF337, CYP1B1, RXRG, PTPRE, KLHL35, PDIK1L, SIK1, KLHDC1, MIGA1, CSMD3, GUCY1A1, TOM1L2, LRRC73, MEX3B, UBAP1L, MAB21L1, MAPK4, FSTL3, PPARG, LIMA1, ATP6V1C2, TGFB2, TINCR, SECISBP2L, NEURL1, TRH, SOWAHA, C22orf23, RAB27A, MAN1A2, PLXNC1, RBM44, CCDC85A, TMEM71, FBXO32, CLUL1, TCIM, TMEM117, NR4A3, JAK2, YAF2, GRIA1, PAG1, ADGRA2, IRF6, SPRR3, MEGF9, LIG4, PTGR3, TMPRSS3, DCX, TNS1, FLRT2, BTG3, PYGO1, RNF152, ADAM28, SYNPR, PITX1, NOL4L, CABCOCO1, MTUS1, ACAP3, BIRC7, RAB30, C20orf202, CDO1, RBP1, FNDC3A, MSX1, ARL1, DNAI1, P3H2, AKAP9, HORMAD2, DCC, KBTBD3, SPATA18, GPRC5A, SAMD5, POU3F3, GRHL3, SLC6A4, ENPEP, NIPAL3, WDR37, VAMP8, RAMP1, ST3GAL5, UPP2, SLC25A20, SYCP2, NTNG2, CERKL, GRK4, S1PR1, JAK1, LRATD1, CYTH3, THSD7A, RAB2A, TNFRSF9, TRADD, SPTLC3, NBPF3, FAP, GRAMD2B, COPZ2, TIMP3, CHRNG, SLC22A5, LAMA4, RASSF6, SEC23A, PCMTD1, DHX32, OCA2, COL5A1, RUNX1, PPP1R3D, CAST, CYLC1, KDELR2, DMRTA2, NRIP1, CLCC1, ANKRD13A, COL17A1, SMN1, MYO5B, MTMR3, UBL3, ADRB1, PHF2, BLNK, TMED3, TANC1, NEK5, ASTN1, REEP3, IL6ST, PTGES, KRT80, ASCL1, PTPRO, TNNT3, MDGA1, MON2, CUBN, PLXNA2, RASGEF1B, GRAMD2A, ABCD2, ACKR3, MINAR1, DMTN, SLC35D1, NCAM1, SCIN, GCOM1, HOPX, PCDHA5, TBX20, TMEM40, ZBTB7C, DAPL1, HES2, C2CD2L, CPA4, ZNF823, COG6, ZNF540, C9orf72, ART4, OR52D1, WNT2B, FAM228A, SULT1C4, CRABP1, NNT, OGFRL1, LMX1A, CSGALNACT1, HIVEP3, ENC1, VASH1, NPAS3, PDE11A, TRAF6, TSHZ1, TMEFF2, PAPPA, ACKR2, CMPK1, PPP1R9B, HOXB2, HSBP1L1, MTMR11, PLD1, RAB7B, SAMD10, SLC6A13, SPATA13, INHBA, PXDC1, ZNF440, LURAP1L, ZNF750, TH, BARX2, RNF14, GLIS3, TSPAN12, WNT11, GABRP, TMSB15B, SFN, SEMA7A, TRPM1, TAOK3, ITGB6, S100A14, PGCKA1, ERLEC1, F3, UNCX, SETBP1, CPNE2, CLSTN2, RHOBTB1, CPA1, ELN, ADGB, EGFR, KCNIP1, EPSTI1, CLDN4, KCNIP4, RGPD5, ZNF250, PAM, PGLYRP4, FRMD4A, PTX3, KCNJ5, RAB11FIP1, MGAT4A, NIN, MAGEH1, VAX2, ATP10D, GRHL1, CELF3, FGF9, SRPX2, DCLK2, APCDD1, FCHO2, TMEM168, NTN4, ASB4, TNFRSF19, MFAP5, A2M, CAPN2, BCL2L11, B3GNT5, TM2D3, THBD, GDF7, P3H3, BEAN1, DENND1B, OLR1, TXNDC11, PSG4, MLLT6, STX12, SEMA3E, SLC9A9, HSPA4L, PRR14, RNF141, USP47, GRIK2, IL17D, WDR47, NAALADL2, GMPR, TAGLN3, HSD17B2, KRT7, TENT5A, BCHE, NKAIN3, ERAP2, RELL1, ZIC4, ZSWIM8, NAGK, C6orf89, ST8SIA2, FAT2, FGFBP1, RCAN1, RHOC, SOWAHB, CEBPA, ATP7A, RGL1, IL4R, CSDC2, TMEM169, ATP2B4, FMN2, ABCC9, BIRC3, FSTL5, CCN1, PCDHA6, ANKRD36C, DNAJB13, TES, MSRB3, PALMD, MET, TMEM62, CNTN2, CYTH1, SPAG17, PLCE1, EGR3, ALDH1A3, ATP2B2, MAGI3, NCKAP5, HS3ST1, ZBTB41, EPHA5, TNFAIP3, SLC4A4, PDZRN4, HDAC9, CRISPLD2, PDK4, BTBD19, FN1, ADAMTSL1, CST3, ADAM9, PDE7B, ZFP30, SLC38A11, HOXA2, TUFT1, CACNG4, CLMN, ITGAV, WWTR1, COL25A1, ASB8, EFS, GAS2, RETREG1, TBX2, NPIPB15, MGLL, LNPEP, ZHX1, SNCA, FUCA1, WDR97, MAST4, RNF217, CHL1, IFIT5, LMF1, KCNIP3, CSF3R, FAM171B, CTBS, TENM4, TMEM132A, CRACDL, JPH2, PCDHA4, TP53INP1, EBF3, ID4, ETHE1, HOMER2, P2RY2, PRRG4, CLIP1, DSC1, COL9A2, SLC1A2, ZNF441, CCL2, PDLIM5, C1QTNF3, EPN3, UNC5C, PDE8A, RPS6KA5, KREMEN1, CAPN7, CPEB4, MAGED1, ANKFN1, GREM2, ZNF286A, SYTL4, LCP1, PLCL1, MAN1A1, RUNX2, SPAG1, TRIM38, MYRF, SLC28A3, FKBP14, HIP1R, BMP1, ZNF800, IER5, MYBPHL, MROH7, MAPKBP1, GATA3, LTBP3, GPX7, USP20, SIAH3, SYTL5, WNT6, CYP8B1, RAB40B, GALNTL6, TMEM9B, LOXL1, POF1B, EMP1, TSPAN13, ATG4A, IL13RA1, FAM161B, CDKN1A, ENDOD1, TTLL11, AQP3, COBLL1, PHYHIPL, SEPTIN5, TBC1D2, KCNK2, LAMTOR3, GPD1L, SYT11, TACC1, SNAP25, NDFIP2, CDON, KIRREL3, GCM1, FAM114A1, ALAD, PTGFRN, AMBN, CMPK2, CACNA1D, PEA15, OTOGL, XPA, COG3, B3GNT8, CD207, FEZF2, CYP2W1, FUT8, TBR1, IL1RAP, SLFN11, CCNO, IFFO2, RHOJ, CAMK1D, OR51I2, TRIM9, SLC4A7, BICC1, ARB2A, PURA, SLC16A12, RIT1, S100A16, RND3, TWF1, ABCB11, HYCC2, AREG, BTN3A2, NEUROD1, RORB, NNMT, COLEC12, TMEM132E, ACSL1, GAS6, SPARC, XCR1, WNT3, CPEB2, ANKRD44, ASAH1, PTCHD4, MECOM, KLK6, SLITRK1, KLF10, HMX1, PTK2B, TNFAIP1, CASP7, NTN1, CD274, NCAM2, MAGIX, BBS12, S100P, PSD4, ACSM3, DSCAML1, OXGR1, ZNF804A, USH2A, SEZ6L, CPLANE1, RAB27B, LRP10, CRTC3, GPR137B, DAZAP2, PCDHB2, WNT2, GOLGA1, ODAPH, JUNB, CAMK2B, KLF5, DNAH7, SLC16A4, VSX2, INPP1, ANKH, SGPP1, MMAA, KCTD18, MED23, S100A11, FOXN1, NIPSNAP3B, WNT10A, GK5, NECTIN4, MPZL2, CHAT, PPP1R14C, TMEM176A, RUFY2, TCAF1, TRPS1, RERG, SYNE1, MRGPRX1, EMP2, RABL2A, PIK3R1, ZMAT3, PAK6, VTN, CNGB1, MAMLD1, CLDN1, GASK1B, SERINC2, CRIM1, ZBTB20, FJX1, STX11, CISH, PLAC8, PIWIL4, ACOX3, GJB6, STARD13, LAMB4, REEP1, TMPRSS11A, OAF, PRSS12, CDX1, IQCE, ITGB8, SUSD6, LY6H, MXD4, UPB1, KLHL14, SMPD1, TINAGL1, AFF3, DACT1, EDNRB, CMYA5, RASGRF1, ADGRB2, FAM89B, VIM, MTSS1, COL3A1, NCEH1, GPR35, PSD2, ACE2, GHRH, TMEM175, MPPED2, PRRT4, MEF2C, B2M, SSPN, CSF1R, OXTR, PLXNB2, TPCN1, CLCN3, GNG12, NIPAL4, ABCA12, ADGRG6, VEGFD, UBR3, ARSD, TGM2, HAPLN2, CFAP47, KCNJ15, ARNT2, TYRP1, PRRX1, SLC35B3, ITCH, FAM81B, PSG5, RCSD1, ENKUR, PDE1A, OLFML2A, LAMP3, PMEL, SIAE, GBP1, MUC20, ENDOU, RDH10, ZNF224, HCAR3, FSIP2, ITGA2, MGAT3, TCAP, CDS1, COMT, EPHA3, HES1, GPR155, CD59, TMOD2, MOXD1, ONECUT1, FYB1, PTPRQ, SLFN5, AK9, CCSER1, PDE1C, MAGEA11, DDC, ATP1B1, CFL2, GPR87, BIVM, CAB39L, ROBO2, NABP1, SPOCK1, GNS, IGFBP7, RPS6KA3, SLC18A3, PEX11A, OXSM, DCDC1, ADRA1B, COL24A1, HSD3B1, CD22, RTN1, ANXA8, COL1A2, ANKRD22, DEFB1, AMER2, MAB21L4, ADCYAP1, WNT7A, COL4A2, TMEM50B, TFPI, CLXN, CRB1, SVIL, ARAP2, KCNJ2, NWD1, C1QTNF6, SHC3, ARID5B, RAB33A, PIAS1, CHPF2, CDC50A, DNAJC12, GSX2, MEOX1, ENDOV, ARHGEF3, FGD3, APPBP2, LMO7, SOX4, ENOX1, SCN3A, UNC13C, GLTP, MMP14, GBP2, CAMK2A, GPR85, LRCH1, CERCAM, ARHGEF12, INPP4B, MUC16, RAB9B, ANKRD13D, CDH18, ELF3, DPF3, MAFB, AGAP3, NCOA6, DENND6A, CLVS2, RTL5, PTGS2, OAS1, VAMP5, ATP1A4, SERPINB2, WNT9B, DIP2C, SEMA3A, IFI6, MFRP, GRIA4, ERVV-2, ANKRD36, NEUROG1, DLX1, PSD3, SAMD4A, DEPP1, OVCH2, PLK3, TMEM184A, STX19, TRIM63, MAN2B2, GPC1, ASPH, LPAR6, TRPM3, ALDH3B2, ZNF518B, VAMP3, LRRC10B, S100A3, FILIP1L, DSC3, ZNF641, ITFG1, MLLT11, COL8A1, PIK3C2G, GRIA2, ISLR2, DKK1, STAT2, PAGE4, LRRC39, ZIC1, CAPS, CCDC149, SLC24A5, ST8SIA4, RAB36, ANXA8L1, MCF2L, CACNA1C, IRF8, FAM151B, DCN, KLK7, CLIC5, HGFAC, ZNF474, PLEKHA6, TVP23B, ARSA, FOXA1, GALNT5, PLB1, SKAP2, SAT1, ITPRID2, HGF, SLC22A17, EDEM1, LYST, ZNF491, MAPK8IP3, MYL3, UPK2, CDH12, GTF2IRD2B, HSPB8, TACSTD2, CPT1A, NKX2-3, ELAVL4, PCDHB4, MVB12B, MR1, ZFYVE16, CRYBG2, C2orf72, NTRK1, POU3F2, DUSP1, OPN3, STIM1, UBE2J1, AGO3, KAT2B, BTG2, ITGB4, NEUROD4, CLCF1, ATP10B, GOLM2, CYBRD1, CPQ, ZNF25, PLK2, EEA1, ARRDC4, CNTN3, HOOK3, DENND4A, SYTL2, CEBPD, TPTE2, CLEC4F, SPAG9, RNF139, ZNF285, PEX6, MFAP3L, KLHL30, RELN, PLAUR, ATP6V1B1, COXFA4L3, EVI5, PCDHB14, AGPAT3, CADM4, SLC39A9, SLC15A2, PAQR7, DLX2, NALCN, SERPINB7, RNF103, EPHB2, KCNC1, WNT7B, ZC3H12C, ZNF436, PTH1R, SLC26A9, TLR7, NRXN3, PPEF1, MBNL1, SPACA6, SH3YL1, CSRNP1, ARHGAP30, SEC22B, FOXP2, FNDC5, ARHGAP24, BMPR1B, GAD1, BEND7, CYB5R1, KCNJ16, HOXB1, C1QTNF7, IGF2, IFNAR1, TNFSF4, VWC2, SARM1, CD46, DNAAF9, BTN3A1, DENND5B, GPR161, ARL6IP5, ZKSCAN1, ITPRIPL2, ATP9A, FSCN2, MYO16, XAGE2, ERICH5, DUOX1, ANXA1, CDKN2C, PLEKHF2, DNAH12, PCDH9, CLN5, GDPD5, RFK, ARHGDIB, MOK, LTBP2, LPGAT1, CXCL14, SP6, AKAP6, CTSL, SUSD1, SLC9B2, GDPD3, LRRC4C, RAB32, CAV2, NME9, ITPKC, HCAR2, NFKB1, ERVW-1, ZBTB33, VCAM1, LAMP2, CRPPA, NUDT19

Column: 41598_2025_6602_MOESM3_ESM.xlsx-Trends_bulk_RNAseq-Unnamed_16
Genes (464): NEUROG2, L1CAM, TMEM63C, NIBAN2, KRT40, PARP9, TUSC1, LAMB3, JUN, GJB2, S1PR3, NFKBIA, KRT77, FBXO4, CIB1, SNAP91, INHBB, GREP1, ARHGEF37, TMPRSS15, MAGED4, FMO1, TMBIM1, IVL, LCNL1, DDX60L, RFX4, CLRN1, EVPL, DLL3, ITGB1BP1, SRGAP1, CORO2B, TMEM150C, CCDC184, HOXB8, TYR, CTSS, LRP11, SPRYD3, TLR5, SLIT1, CYP24A1, LRRTM2, HBEGF, LGALS3, HOXB4, ANO3, NDRG4, GNRH1, SLC39A13, DISP2, SEMA3B, FGF19, KCNA3, PLAU, ZBTB38, GLCE, RARRES1, RAB24, MTHFR, CCK, AGER, UBE2QL1, BPGM, ARL4A, SKAP1, IFI44L, CTSH, SVOP, PHACTR3, P3H4, TF, CLEC7A, FAM181B, KRT78, BMP3, ATOH7, SCEL, CDC20B, DBX1, GCK, FRK, CPA6, PRSS56, WNT16, IL36R, KRT5, KCNJ10, NIPAL2, CXCL16, ARRDC1, RSAD2, SLC22A23, NRSN1, PSMB10, OLFM3, PCDHB10, KCNA2, SLC30A2, KRT15, DSCAM, RNASEL, GPR149, FOS, B3GALT2, NHLH2, CCR9, HOXD4, APOL6, PTGDS, TRIM67, TMEM229B, TMEM176B, ST14, DNAH2, ADGRG4, RTP4, B3GNT3, ADRB2, KIAA0513, MASP1, OLIG1, ADAM8, IFI44, ONECUT2, EPGN, TFEC, NOVA1, P2RX2, HOXB3, KATNAL1, RBM43, SLC4A10, KMO, ULBP2, CEACAM6, SLC6A1, POU6F1, RGS22, FAM163A, CTXND1, PDCD1LG2, SYNGR2, KERA, SCRT2, S100A6, OLIG2, ACSS1, EML6, ARHGAP20, TNFRSF14, STEAP4, C22orf42, SPRR1A, CASP4, ENPP4, KRT13, SGMS2, TNFSF10, P2RX3, KRT72, SRRM4, TMEM196, PIK3AP1, LONRF2, LRRC55, OPCML, MAL, SCN3B, MMP12, RGS8, CDKN2B, RNF207, SIM1, ROBO3, OSR2, TMSB4X, SLC9A4, SLC6A5, ELAVL3, SNCG, INSM2, LIN7A, IL1B, EHF, PLP2, AGR3, ZCCHC12, ADGRF1, HOXA5, VGLL3, SPOCK3, DDX60, SLC41A2, HFE, SMPD3, SPRR1B, HCLS1, SCARA3, PSD, NRXN2, NKAIN4, BRINP3, ICAM1, CYP4B1, PRDM13, NSG2, CD69, NRG4, GJB3, ALOX5, CFI, SH3TC2, PDGFRA, THSD4, SLC16A7, HOXA3, FUT4, SDC1, HAS1, DCHS1, EPHA10, NFIA, GRIK1, AKR1C2, GPR137C, LIF, PMP2, LGALS3BP, MAPK13, IL13RA2, SLC34A2, KCNJ3, ARPP21, RIIAD1, ETFDH, NR4A2, PAK3, BAIAP2, CDK5R1, CYTIP, PDGFD, FIBCD1, GPD1, SNCAIP, SCGN, DKK3, PRR15L, GPNMB, HOXB5, AKR1C1, SLC17A5, GRIN3A, SLC32A1, BATF, CRYBB3, TOX2, TLR1, GOLGA7B, LRRC17, CHSY3, HES6, NMNAT3, HPCAL4, RHOV, IQSEC3, MYH14, ITIH5, CBX6, SRD5A2, ARX, ADGRF4, FBLN2, CDH7, S100A9, CELF4, PCDHB9, TFPI2, TUBB3, IRF1, PCDHB6, CLDN9, UPK1B, DENND2D, IFIT2, CCDC9B, TICAM1, CPM, IGFL2, TLR3, ANXA2, CTSO, CYP27A1, NHLH1, DOC2B, ABAT, DAPP1, AKNAD1, SLPI, SULT1E1, MFSD6, TUBA1A, GLYATL3, CPXM2, SLC12A2, ST18, GAD2, CFLAR, MDGA2, HTR2A, KRT10, LRRC7, SLC9A2, BBOX1, TSPAN10, ATP12A, AGR2, STMN2, TDO2, PDIA2, TRDN, CBLN2, KL, ABCA13, PDLIM4, NDRG2, LYPD3, TTC9, CHST1, IFIH1, GBP3, SAMD9, WDFY4, KCNB2, SPRR2F, SLC17A8, SMIM5, TPPP, CYP1A2, EGF, PTH2, CRYAB, SMIM43, SCML4, CNDP1, KRT17, HOXB6, PCSK1N, SP140L, PCDHB16, RRAD, SLC45A2, RAB3C, SLITRK2, KCNJ9, MOB3C, PLA2G15, KRT3, PRPH, FAM171A2, EGR1, PITPNM3, LOXL4, GLRA1, APOL4, BHLHE22, SRL, MYT1, BACE2, ST6GALNAC1, CX3CL1, LIPH, CRYAA, ADGRA1, EVA1A, PAX5, RASGRP3, KCNN4, BRS3, CILP, TIMP2, SAMD9L, IMPG2, ZFP36, GLRA2, PENK, IFI16, SP9, CLIC3, KCND3, HBD, KCNK3, MLC1, RUNDC3A, NCOA7, CHPF, BRINP2, IL18R1, MAGED4B, TTR, ITGA4, DYNLT3, PPFIA2, CST6, SP100, SLC39A2, CTSB, CNGA3, CHRNA3, CDKN2AIP, HOXC4, GYG1, ABCB5, RHEX, CRTAC1, STING1, BGN, C1orf116, PRDM8, GCGR, TTC9B, GOLM1, APOL1, TMEM79, MYT1L, ARHGEF28, IFIT3, DNER, ENTPD3, TMCO4, RASD1, ALPK1, SLCO5A1, FAT4, BTBD8, CP, NMUR2, KLK8, ARL4D, CPLX2, SLC17A6, ERO1B, RLBP1, SCN2A, ASIC4, CYRIA, S100A8, SLC18A1, GBP4, CRIP2, YIPF2, PRDM12, ZSWIM2, TAPBP, KDELR3, CABP7, HOXB7, DUOXA1, CXCL2, OTP, ERMN, CCNA1, RASSF9
